Paper: PMC7131892 (part 124 of 222)
Gene lists read by software from the paper's tables and supplementary files (Rummagene). Names were converted to human gene symbols, whatever the organism studied; row order is not kept.

Column: NIHMS1554664-supplement-Sup_DataSet_4.xlsx-GO_AD_FB-Unnamed_17
Genes (257): ABCC11, ABHD17B, ACHE, ADAT1, ADH4, ADIPOQ, AIMP2, AKT2, ANAPC4, AP1M1, APEX1, APOE, APP, ARFRP1, ARHGAP45, ARID4A, AXIN1, B4GALT1, B4GALT3, BCL3, BECN1, BNIP3, BRMS1L, CALCRL, CALM2, CALM3, CARM1, CAV1, CCL28, CCR5, CD209, CD300A, CD320, CD46, CD74, CDC25B, CDHR4, CDK2, CHMP4B, CHTOP, CKS2, CRK, CRYAB, CST9L, CTNNA1, CTNNA2, CTSC, CTSH, DCTN4, DEF6, DICER1, DNAJB6, DNM2, DNMT3A, DOCK3, DOCK8, DSG2, DUOX1, DYRK3, ECE1, EDN1, EFNA4, EIF2D, EIF4E, EPB41L2, EPHA6, ERBB3, ETFDH, EZH2, FADD, FBXO8, FGF7, FGF9, FKBP10, FKBP9, FLOT2, FMO1, FSHB, FXYD3, GATA3, GCLM, GGTLC2, GNE, GP6, GPR149, GPX3, GPX7, GRPEL1, HAUS4, HAVCR2, HDAC1, HDAC5, HERC1, HIF1A, HMGB1, HMOX1, HSP90AA1, HYDIN, IFNK, IL12RB1, IL1B, IL2, IMP4, IRX2, ISL1, ITGA4, ITGAM, ITGAV, ITGB1, KANK1, KIF2C, KITLG, KLHL20, KPNB1, KRT18, LIG1, LILRB2, LPAR2, LSM4, LYPD5, LYPLA2, MAP1B, MAPK3, MAPT, MGRN1, MLPH, MPI, MUS81, MYH7, MYO3B, NCBP3, NEDD4, NEDD4L, NEFH, NFYC, NLRP2, NME2, NPHS2, NRP1, NT5M, NUBP1, NUDT15, OGG1, OPN4, OPTN, OTX1, OVGP1, PALM, PARP1, PAX7, PDCD4, PDE4B, PELP1, PFKFB2, PFN1, PHACTR4, PHF5A, PID1, PIK3R1, PIK3R2, PIP4K2A, PKD1, PLA2R1, PLAUR, PLCB3, PLCG2, POLD1, POLD3, POLR1G, POLR2A, POLR2C, POLR2L, POR, PPARG, PPIL2, PPP5C, PRDM14, PRKCA, PRKCI, PRKD2, PRL, PRMT5, PRPF8, PSEN1, PSMC3, PSMC5, PTCH1, PTGER3, PTK2B, PTS, PVR, RAB10, RAB5B, RAB8B, RAD50, RAG1, RANGAP1, RFX3, RGS1, RIF1, ROCK2, RPL34, RRAS, SAMHD1, SART3, SC5D, SENP6, SETD1A, SH3BP1, SLC17A6, SLC25A23, SLC27A1, SLC27A3, SLC2A3, SLC30A9, SLC32A1, SMARCB1, SMARCC2, SORL1, SPAST, SPI1, SPINK1, SRGN, SRP9, ST3GAL5, ST6GALNAC4, STAP1, STIM1, STX3, SUN1, SYMPK, SYNE2, SYT1, TAC1, TAL1, TGFB1, TGFBR1, THOC3, THRSP, TIGAR, TNFRSF1B, TNFSF8, TPX2, TRIB3, TRPM2, TUSC2, USP40, USP6, VPS37B, WAPL, WDR81, XCL1, XRCC1, XRCC6, XYLT2, YBX3, ZMYND11

Column: NIHMS1554664-supplement-Sup_DataSet_4.xlsx-GO_AD_FB-Unnamed_18
Genes (255): ABL1, ACO2, ACP3, ACSBG2, ACSL1, ACSL3, ACTA2, ADAM8, AKAP8L, AKT2, ALDH1A2, ALG6, AMDHD2, AMPD1, ANLN, APEX1, APOA2, APOE, ARF4, ARID4B, ATP5F1A, AXIN1, AZI2, B4GALT1, B4GALT6, BCL6, BMP8A, BRCA1, CACNA1A, CACTIN, CALM3, CAPG, CASR, CBFA2T3, CBFB, CBL, CBY1, CCL8, CCR1, CCR6, CD14, CD44, CD58, CDCA5, CDKN1B, CDX2, CKAP4, CLIP3, CLN5, CNEP1R1, CNN3, CPNE3, CROCC, CRTAM, CSK, CSNK1D, CSNK2A1, CTCF, CTNNBL1, CTNS, CTSA, CTSH, CUL3, DDX1, DDX11, DDX19B, DICER1, DNMT3B, DOP1A, DRD2, DSG2, DYNLL1, ECM1, EDN1, EDNRA, EFNA1, EIF4E, ENG, EPHA1, ESRP1, FAM20C, FCGR1A, FCRL3, FGF10, FHOD1, FOXP1, FURIN, GAS6, GCLM, GDF15, GNAT1, GPC1, GPER1, GPX1, HHEX, HIF1A, HJV, HMGA2, HMGB1, HNRNPD, HNRNPF, HOMER2, HSF2, HSP90AA1, HSPA8, IDE, IFT20, IGF1, IL10, IL7R, INCA1, INPP5D, INTS13, IRX3, JAK1, KCNQ1, KIF27, KIF7, LALBA, LEPROT, LHX2, LMBRD1, LRCH4, LYPD5, MACROH2A1, MAPK3, MAPK8IP2, MCM2, MEF2A, MGARP, MIEF2, MMP2, MVB12A, MVK, MYO1D, NAGLU, NCK2, NDC80, NDE1, NDEL1, NDUFS7, NFKBIA, NHLH2, NME1, NOS2, NPRL3, NR1H3, NSUN2, NUMBL, OAS1, OMD, OPN5, OR2A4, OTUB1, OTUB2, P2RX4, PALM, PARK7, PAXX, PCDHA8, PCNA, PDGFB, PDPN, PER2, PFN1, PGR, PIAS1, PICALM, PICK1, PIP5KL1, PLEKHA1, POLR1B, POLR2F, POLR2J2, PPIL4, PPP5C, PRDM1, PRKCA, PRKCD, PRMT5, PRPF4, PRPF6, PRSS37, PSMC6, PTGES3L-AARSD1, QDPR, RAB6A, RB1CC1, RDH14, RELN, RET, RGCC, RIF1, RIGI, RIOK3, RORC, RPA3, RPL24, RPLP0, RRP12, SACK1A, SACK1D, SART1, SCARB1, SCGB3A2, SIRT2, SIRT6, SLC35B3, SLC35D2, SLC38A7, SLC7A8, SLC9A1, SMUG1, SNCA, SNX18, SNX21, SOS1, SPTB, SRF, SSH1, ST3GAL2, STX3, SUMO1, SUPT6H, TAOK2, TBC1D15, TCF21, TCF3, TCP1, TDG, TEN1, TFRC, TGFB2, THRAP3, TIPIN, TMEM106B, TNFSF4, TOM1L1, TRAF1, TRAF5, TRIM37, TRMT11, TUBB1, TYRO3, UAP1L1, UBTF, USF1, VTN, WDR12, XRCC5, YAF2, ZIC2, ZNF385A, ZNF639, ZPR1

Column: NIHMS1554664-supplement-Sup_DataSet_4.xlsx-GO_AD_FB-Unnamed_19
Genes (239): ABI3, ACE, ACSL6, ACSS2, ADAM8, AP1B1, APOC1, APOC2, ARC, ARHGEF5, ARID4B, ARNT, ATP2B4, B3GALNT1, B4GALNT2, B4GALT2, BAG1, BBS2, BCAM, BFAR, BIN1, BMERB1, BMI1, BMP5, BMP7, BPNT2, BRAF, CACNA2D2, CACNG5, CARHSP1, CARS1, CASP8, CASR, CAV1, CCDC88C, CCL20, CCR1, CCR5, CD14, CD2, CD248, CD300A, CD4, CDC42, CDK5R1, CHADL, CHD8, CHMP2B, CHMP4B, CHMP7, CHORDC1, CHPF2, CLDN4, CLIP3, CLTC, CNN2, CPN1, CPQ, CPSF2, CX3CR1, DAD1, DLG2, DLX1, DNTTIP1, DPEP1, DSP, DYDC2, EFNA2, EGLN1, ELK4, ENAM, EPB41L3, EPCAM, EZH2, FAM170B, FBXL2, FBXW7, FCER1G, FETUB, FGF21, FOXP1, FZD3, GBP1, GBP5, GCG, GFI1, GFRA2, GSDMD, GSTA1, HAUS4, HMG20B, HMGCS1, HSP90B1, HSPA5, HYAL2, IFIH1, IGF1, IGF2, IL18RAP, IL2, INPP5K, IRF1, ISL1, ITGAV, ITGAX, JAK2, KAT6A, KCNQ1, KIF22, LETMD1, LIMA1, LMO3, LOXL3, LRPPRC, LRSAM1, LYN, LZTS3, MACROH2A1, MADD, MAP1A, MAPK3, MBD3, MBD4, MMP2, MTMR4, MYOM2, NABP2, NEFH, NEIL1, NF2, NGFR, NHERF1, NODAL, NOG, NR1H3, NR1H4, NR2C1, NTSR1, OGG1, OXTR, PARK7, PAWR, PCDHA7, PCNA, PDCD11, PDE4B, PIAS2, PICALM, PIK3CD, PKD2, PLAUR, PLIN5, PLLP, PMM1, POLD3, POLR3A, PPARD, PPIC, PPP2R5B, PRDX1, PRDX3, PRKAA1, PRKCA, PRKD2, PRKN, PRMT5, PRORP, PRPF31, PSMC3, PSMC6, PTPN5, PTPRC, PTPRS, RAB10, RAB11A, RAD50, RASGRP2, RELA, RIOK2, RNF2, RPL26, RPRD1B, SALL1, SART3, SCN1B, SDCBP2, SEC31B, SEMA3A, SF3B3, SGPP2, SH3BP1, SIRT1, SIRT4, SLC10A1, SLC11A2, SLC16A6, SLC25A23, SLC33A1, SLC35D4, SLC4A7, SLC7A8, SLTM, SMARCD3, SPRED1, SQSTM1, SRA1, SYNE2, TANC1, TBC1D20, TBCCD1, TBX1, TBXAS1, TG, TGFB1, THBS1, THUMPD1, TP53INP1, TRIM32, TRIM37, TRIOBP, TUBG2, TXNL4B, TYK2, UBASH3B, UCHL5, USF1, USP36, USP48, USP6, VAC14, VDR, VMP1, WDR1, XRCC4, XRCC6, YBX3, ZBTB4, ZC3H14, ZCCHC17

Column: NIHMS1554664-supplement-Sup_DataSet_4.xlsx-GO_AD_FB-Unnamed_20
Genes (235): ACSM1, ACTN1, ADGRG6, AIMP2, AJUBA, AK7, AKR1C3, AKT3, ANKRD27, APLF, APOA1, APP, ARHGEF10, ARL5A, ASH1L, ATG16L2, ATM, ATP11B, B2M, B3GNT2, BAIAP3, BCAR1, BCL11A, BID, BIN1, CABP7, CACNG4, CALCOCO1, CBX3, CCL22, CD55, CDC37, CDC42EP1, CDC45, CDC7, CDK3, CDK5R2, CDKN1B, CEP68, CHAC1, CHI3L1, CHMP3, CLEC4M, COCH, COL18A1, CPS1, CPVL, CSK, CTNNB1, CX3CR1, CXCL13, CXCR4, CXCR6, DCN, DDX19A, DGKQ, DLG1, DMRT3, DNAH5, DOK3, DSG2, DTNBP1, DYNLRB2, EFNA5, EFS, EGR1, ELOVL1, ELP1, EPB41L1, EPO, ERBIN, EYA1, FBN2, FCER1G, FGF21, FGFR1, FLT4, FN3K, FSCN1, FSTL3, FURIN, GGA2, GH1, GJA10, GPR75, GPSM2, HAGH, HARS2, HBEGF, HDAC3, HDAC5, HHEX, IFNA6, IFNB1, IGF1, IGFBP5, IL12RB1, INPP5D, INTS6, IQCF1, JOSD1, KAT6A, KAT8, KDELR3, KIF14, KIF3B, KMT2C, LHB, LILRB2, LIN7A, LIPA, LPO, LSM5, MAEA, MAGI2, MAPK3, MARCHF5, MAST2, MAT2B, MCM6, MGRN1, MMP9, MRE11, MRNIP, MSX1, MTSS2, MYLK2, NCK2, NECTIN2, NEDD4, NEIL2, NEU3, NKX6-2, NR2E1, NSMCE2, NUMBL, OPRK1, OTUB1, P2RX5, P2RX7, P4HA3, PANX1, PAX8, PCBD1, PCDHA5, PCNA, PHB1, PIEZO1, PIGR, PIK3AP1, PIK3CB, PIK3R2, PIK3R3, PIP5K1C, PITX2, PKP2, PLCD3, POU2F2, PPID, PRDX6, PRIMPOL, PRKCA, PRKD1, PTK2B, PTPMT1, PTPN6, PTPRS, PYCARD, RAB29, RANGAP1, RANGRF, RASSF8, RELA, RHOA, RHOT2, RPA2, RPL21, RRP1, SAA1, SAMHD1, SAR1A, SCAMP1, SDHB, SLC23A1, SLC27A2, SLC2A1, SLC32A1, SLC35D2, SLC37A2, SLC46A2, SLC6A12, SMARCA4, SMARCD2, SMARCE1, SMPD2, SNAP25, SNRNP40, SNU13, SPHK2, SPNS2, SPRED1, SQSTM1, SRA1, SRF, STAT1, STON1-GTF2A1L, STX4, SVIL, TAB2, TBX5, TDP2, TGFB1, THRAP3, TNFRSF11A, TNFRSF13B, TNFRSF1A, TNFSF4, TNPO3, TP53INP2, TRIP11, TXNL4A, UBE2N, UBE2S, UNC13D, USF1, USH2A, VDAC1, VLDLR, VPS37A, WAPL, WNK1, WNT9B, WWTR1, YWHAE, ZBTB38

Column: NIHMS1554664-supplement-Sup_DataSet_4.xlsx-GO_AD_FB-Unnamed_21
Genes (227): ABCA7, ABCC2, ABCD3, ACER1, ACSM2B, ACTB, ADIPOQ, ADORA1, AKAP9, AKR1C3, AKT1, ANKRD27, ANKS1B, ANXA1, AP2M1, AP3B2, AP4E1, APOE, ARL5B, ARRB2, ARSA, ASB1, AURKC, B3GALT1, BMP4, CA2, CALD1, CALM3, CAMK2B, CASP8, CAT, CBFB, CBL, CCL22, CCM2L, CD244, CD74, CDC45, CDK5R1, CDK5R2, CDKN1B, CENPB, CHD4, CHERP, CHST2, CLU, COL19A1, COPS3, COQ8B, CRYAB, CTNNB1, CXCL8, CXCR6, CYBA, DCTPP1, DLG1, DLX5, DRC9, DTNBP1, EDN1, EGR1, EHD1, EIF2AK4, ELMO3, EPCAM, EPHB6, EPN1, EPN2, EPS15, ERCC1, ERCC2, ESR1, FADD, FASLG, FCN1, FERMT2, FGF7, FGG, FOXO3, GEMIN7, GGT7, GOLPH3L, GOSR2, GPAM, GPC2, GRB10, GSTO2, HAVCR2, HBA2, HBB, HBEGF, HDAC4, HDAC9, HIF1A, HMGB1, HOMER2, HSF2, HSPA5, IFNA8, IFNW1, IL1B, IL2RA, INPP5D, ITGAM, KDM3A, KITLG, KRT31, LALBA, LRWD1, LUC7L3, LYN, MBD3L3, MGMT, MMP9, MPP2, MS4A3, MTSS2, MUTYH, MVK, MVP, NCF4, NDUFB3, NEK7, NHERF1, NHERF2, NME8, NRP2, NRXN3, NUP62, OAS1, OAS3, OSR1, PAK4, PCDHA4, PDIA3, PER1, PFKL, PGM2, PHF12, PIAS4, PIK3CB, PIK3R2, PLA2G2D, PLCB1, POFUT1, POLR2C, POLR2L, PPARG, PPIC, PPIL6, PROC, PRPF31, PSMC3, PTGS2, PTK2B, PTK7, PYCARD, PYHIN1, RAB8B, RAD51C, RAP2A, RBX1, RIPK2, RLF, RNF14, RNF26, RNF4, ROCK1, RPL5, SHANK1, SHLD2, SIRT1, SIX3, SLC1A5, SLC25A15, SLC25A42, SLC27A3, SLC27A4, SLC28A2, SLC35D4, SLC39A10, SLCO1B3, SMPD4, SMUG1, SNRPG, SP1, SP140, SPAG4, SRF, SRP54, STAU2, STX3, SUN1, SUPT16H, SUZ12, SYBU, TAL1, TARBP1, TARS1, TBPL1, TCF3, TFAP2B, TGFB1, TGFB2, TGFB3, THOC7, TMEM9, TOP2B, TOX, TRAF1, TRAK2, TRIOBP, TRNT1, TTPA, U2AF2, UBE2N, USB1, USP10, USP14, VASP, VAV1, VCAN, VPS37C, XCR1, XPNPEP1, ZBTB7B, ZNF622

Column: NIHMS1554664-supplement-Sup_DataSet_4.xlsx-GO_AD_FB-Unnamed_22
Genes (216): A2M, ACADVL, ACR, ACSL1, ACSM6, ADD2, ADGRB3, ADNP, AJUBA, ALDOA, APBB1IP, APOE, APP, ARCN1, ARFRP1, ARHGEF5, ARRB2, ASPM, ATF1, ATP2B4, AXL, B3GALNT1, BABAM1, BAX, BBS2, BLMH, BLOC1S6, BMAL2, C1QL1, C1QTNF4, CALR, CBLC, CCN1, CCR1, CCR9, CCRL2, CCZ1, CD14, CDC7, CDK13, CEACAM1, CELF1, CEP120, CHD4, CHID1, CHMP3, CMSS1, CNN1, CNTNAP1, CRY1, CTDP1, CUL1, CXCL10, CYP46A1, DAG1, DAZAP1, DAZAP2, DCTPP1, DDX1, DEGS2, DHX36, DLG1, DMP1, DOC2A, DOK1, DROSHA, DSC2, DTNBP1, DUSP10, DYNC1LI2, DYSF, ECSCR, EFNA4, EFNB3, EFTUD2, ELN, EPB41L4B, EPHB4, ERBIN, ERCC2, FAIM2, FBXO45, FCER1G, FEZ1, FGF12, FHL2, GBP1, GHSR, GIT1, GOLGA7, GPX3, GRB10, HBA1, HDAC1, HDAC2, HIPK2, HMGCS1, HSP90AA1, HSPA8, HYAL3, IFNE, IPO5, IRAK3, ISL1, ITGA1, KAT6A, KCNH1, KCNJ8, KDM4B, KIF16B, KIF9, LIG4, LILRB2, MACROH2A2, MAP4, MAPK3, MAPRE1, MBD4, MCM7, MDM2, MEF2C, MET, MPC1, MTHFD2, MTMR4, MYBPC3, NDUFA5, NECAP1, NFKBIA, NIPBL, NKX6-1, NPC2, NR1H3, NUDT16, NUDT21, OAS2, OGDH, OGN, OVGP1, OVOL2, PATL1, PCBP1, PCDHA1, PCNA, PCSK9, PDCD6IP, PDILT, PHOX2B, PIH1D1, PITX1, PLA2G12A, PLA2R1, PLPP1, POLR2A, POP1, PPIL3, PPP2R5A, PRDM6, PRKN, PYCARD, RAB33B, RAB7A, RARS1, RB1CC1, RBBP5, RC3H1, RDH10, RPL23, RPL24, RPS6KB1, RRAS, S1PR1, SASH1, SEPTIN4, SERPINF2, SH3BP2, SHANK2, SIRT6, SIRT7, SLC16A10, SLC25A21, SLC28A2, SLC35A5, SLC38A7, SMAD7, SMC3, SNX1, SOX9, SPAST, SPRED1, SRC, SRF, ST8SIA5, STX3, STX4, SYNE2, TAF6, TDG, TEAD2, TGFB1, TIGAR, TINF2, TNFAIP3, TNFRSF10A, TNFSF4, TNKS, TNPO3, TXK, TXNDC17, UFL1, UGT8, USP10, VASP, WNT5A, ZMAT2, ZNF106

Column: NIHMS1554664-supplement-Sup_DataSet_4.xlsx-GO_AD_FB-Unnamed_23
Genes (218): ABL2, ACSF3, ACSS1, ADGRB3, ADIPOQ, ADNP, ANKH, ANXA1, AP4M1, APAF1, ARCN1, ARG1, AXL, B3GALT6, B4GALT1, BBC3, BECN1, BIRC3, BMP4, CACNA1A, CAV3, CBX5, CCND1, CDC45, CDK2, CDK5R1, CEP76, CERS2, CHMP2A, CHMP4A, CHORDC1, CHUK, CLDN18, CLTA, CLU, CMKLR1, CMTR2, CNN3, CNPY2, CNTNAP1, COG4, COMP, CPE, CSF1R, CTDP1, CXCR2, CXCR4, DARS1, DDX1, DNMT1, DSC2, DSP, DYDC1, DYNC1LI2, EDN1, EFEMP1, EFNB3, ELL, ENPEP, ENTR1, ERCC4, ERI1, EXOC1, EZH2, F2RL2, FANCD2, FBXO31, FCER1G, FGF10, FHOD1, FKBP1A, FSCN1, FUT3, FXR2, GADD45A, GALNT3, GEMIN5, GIGYF2, GINS1, GIT1, GLI3, GNA15, GNAI1, GNAI3, GPR15LG, GPX3, GRIK5, HAGH, HAX1, HBB, HDAC2, HIRA, HK1, HLX, HMG20A, HMGB1, HPX, HSPA5, HSPB1, HYAL2, IBSP, IFNA10, INPP5K, IRF3, ISL1, ITGA8, ITGAM, IYD, KIF1B, KLHL24, KMT2A, KPNB1, LMF1, LRFN1, LSM6, MACROH2A1, MAP2K7, MAPK9, MBOAT7, MEF2C, MEGF10, MKKS, MT3, MTSS2, MYO15A, NDUFA10, NDUFB4, NECTIN1, NEIL1, NFE2L1, NOC2L, NSMCE4A, NT5M, NUDT16, NUP153, NUP62, OVOL2, PARP2, PAX8, PCBP2, PGM1, PHB1, PICK1, PIGR, PKP2, PLA2G10, PLXNC1, POLR1D, PPID, PRKAA1, PRKCQ, PSME4, PTCD2, PTGS2, PTPN6, RAB29, RAB6A, RAD21, RAPSN, RELA, RGR, RHOA, RIPK2, RPS6KB1, RSF1, RTRAF, S1PR1, SACK1B, SARS1, SESN2, SF3B6, SH3PXD2A, SIPA1L1, SLC11A2, SLC25A25, SLC27A6, SLC2A9, SLC35A5, SLC48A1, SLC6A2, SLC7A6, SLC9A1, SMARCB1, SMO, SNAI2, SOS1, SOX17, SPAG1, SPHK1, SPI1, SPP1, SUDS3, SYK, TBPL1, TCL1B, TENM3, TNFSF18, TRIB3, TRIM28, TRIM32, TSHB, TYRO3, UAP1L1, UBA7, UBB, UBE2K, UCHL1, UNC13D, USP31, VAV1, VRK2, WIPI2, WNT2, WNT3, WNT5A, WNT7B, WWC1, ZP3

Column: NIHMS1554664-supplement-Sup_DataSet_4.xlsx-GO_AD_FB-Unnamed_24
Genes (206): ACER2, ACSL6, ACSM5, ACTR3, AJUBA, ALDH1A2, ANXA2, APCS, APOBEC3G, APOE, APPBP2, ARL8B, ATP13A2, ATP1A2, ATP5IF1, AURKB, AXIN1, B3GALT1, B3GNT4, BLNK, CABIN1, CACNA1H, CACTIN, CALCRL, CAMSAP3, CBFB, CCL25, CCNT2, CCR3, CCR7, CD274, CD81, CDC42, CDC5L, CDCA5, CEACAM1, CEBPB, CHD5, CHEK1, CHMP1B, CHUK, CPZ, CSK, CXCR4, DDX41, DDX5, DEGS1, DGKQ, DHX36, DKKL1, DMC1, DNM1, DNMT1, DYSF, EDN1, EEF2K, EFNA4, ERFE, ETFBKMT, FARSB, FBLN1, FETUB, FGF23, FKBP1B, FOXC1, FSTL3, FZR1, GAB2, GATA4, GFPT1, GGA1, GGA2, GLI1, GPR35, GPX1, H2AZ2, HDAC9, HERPUD1, HIF1A, HNRNPC, HP, IFNA1, IL12RB1, IRGM, IRS2, ITGA7, ITGB1, ITGB3, ITPKA, KCNE3, KCNG1, KDM3A, KIF1C, KMT5C, LDLR, LHX6, LIF, LIG1, LPAR2, MATN1, MEF2C, METTL2A, MGLL, MGST3, MINDY4, MSX2, MUTYH, MYB, MYH7, NEFH, NEIL2, NETO1, NF1, NFE2L3, NPEPPS, NT5M, OAS3, P2RX7, PANX1, PCDHA3, PCOLCE, PGM2L1, PIAS1, PIK3R1, PKN2, PLD4, PLK1, PMP22, POLR1A, PPARG, PPIF, PPIL6, PPP1R12A, PRIM1, PRPF3, PRPF8, PSEN1, PTGES3, PTK2B, PTPN2, PTPRJ, PXN, RAB6A, RAB8B, RAD54L, RANBP2, RASGEF1B, RELA, RELN, RERE, RGS9, RNASEH2A, ROPN1B, RPA3, RPL36, RPS7, RRP7A, RUNX1, S1PR1, SAE1, SCFD1, SENP6, SERGEF, SIRT1, SLC16A7, SLC1A2, SLC25A25, SLC28A1, SLC2A9, SLC46A1, SLC7A5, SMO, SOHLH2, SP100, SPAST, SPN, ST3GAL6, STARD3NL, STX3, TAB2, TAF6, TBX3, TCF15, TCF3, TGFB2, TGFBR1, TICAM1, TIMP2, TMEM201, TNFSF11, TRAK1, TRAK2, TRIM29, TRIM37, TRMT11, TSTD1, TTPA, TUSC3, VPS26A, VTN, WNT5A, XCL1, XRCC6, YBX1, YWHAH, ZNF639

Column: NIHMS1554664-supplement-Sup_DataSet_4.xlsx-GO_AD_FB-Unnamed_25
Genes (195): AARS2, ABI2, ACSM1, ACSM2A, ACTN4, AFDN, AKR7A2, ALDH1A2, ANK1, ANKRD27, ANPEP, AP1B1, AP2A2, AP3B1, APOC2, ARID1B, ARNT, ARPC5, ART5, ASPM, ASPN, ATR, B3GNT3, BAG2, BCL2L11, C2CD5, CACNG2, CAPZB, CASR, CCDC6, CCDC91, CCR8, CD209, CD226, CD36, CDC45, CDKN2C, CENPC, CHMP7, CHRNA3, COL19A1, CPS1, CRYAB, CTCFL, CTLA4, CTNNA1, CTSH, DAD1, DCAF4, DDR2, DDX17, DEFB114, DHX36, DLG4, DSTYK, E2F1, EDEM1, EFNA4-EFNA3, EIF4G1, ENG, EPHA4, ERLEC1, ESCO2, EZH1, EZH2, FGF8, FOXC1, FOXM1, GBA1, GIPR, GPSM2, GPX8, GSTO2, HACD3, HBB, HDAC1, HIF1A, HIRA, HIVEP1, HMGB1, HSP90AA1, HTR1B, HYAL2, IDO1, IFI30, IFNA7, IFT74, IGF1R, IL10, IL17A, INPP5K, IRS2, ITGA11, ITGB1, KDM5A, KLHL1, KPNB1, LAMTOR4, LFNG, MACROH2A2, MAN1B1, MAP2K3, MAPT, MAST2, METAP2, METTL22, MKNK2, MYL4, NCF4, NDUFA2, NDUFS7, NEDD4, NEFH, NME6, NOP53, NR2F2, NSMCE3, NUMB, OAS2, OSBPL3, PCNA, PDIA3, PFN1, PGR, PI4KA, PKP2, PLOD1, POLR2J2, POP4, POU2F3, PPIL3, PRDM1, PRKACA, PROZ, PRR12, PTPN11, PTPRC, RAB8A, RAP1GDS1, RASA1, RERG, RFTN1, RNF40, RNPEPL1, ROGDI, RPA3, RPL18, RPL35, SART1, SELPLG, SERPINB3, SF3B3, SIDT2, SIGLEC15, SIRT1, SLC10A2, SLC17A7, SLC1A2, SLC25A24, SLC37A1, SLC8B1, SMARCA4, SMO, SNAP23, SNCA, SOD3, SPAM1, SPIN1, SPINK14, SPPL2A, SPRY2, ST8SIA6, STAG1, STAT1, STRADA, STX12, STX4, TEK, TMEM131L, TNFRSF1A, TNFSF10, TP53BP1, TRAIP, TRMT6, TTC7A, TTPA, TUBB1, USF1, USP42, USP7, XCL1, XPA, YAP1, ZBTB7B, ZFYVE1

Column: NIHMS1554664-supplement-Sup_DataSet_4.xlsx-GO_AD_FB-Unnamed_26
Genes (188): AARS1, ABCC2, ACACB, ACSF2, ACSL5, ACVR2A, AP1AR, AP2A1, AP4S1, APOBEC3D, APOE, APP, ARL3, ARRB2, ASAH2, ASH2L, ATG5, B3GAT1, B3GNT6, BABAM1, BDKRB2, BECN1, C2CD5, CAND1, CAPN3, CCND2, CD55, CDH1, CDKN2A, CENPM, CHAC2, CHMP3, CLTC, CNN2, CNTNAP1, CPNE3, CRB2, CRYAB, CXCR2, CXCR4, CYLD, CYP4A11, CYRIB, DHX9, DMRTA2, DNA2, ECM2, EEF1E1, EFNB2, EHD1, ELOVL1, EMILIN1, EML1, EMX1, EP300, EPS8, EPYC, ERCC2, EXOSC3, F2, F7, FGF17, FOXO3, FXYD2, GAPDH, GOPC, GSTP1, GTF2B, H3-3B, HAVCR1, HIC1, HIF1A, HIPK2, HIRA, HOMER2, HP, HTR2B, IFNA14, IL1A, IL1RN, IMMT, IQGAP1, IRF6, ITGB3, JAK2, KAT2A, KIFC3, LAMTOR2, LGALS9, LHX2, LRFN1, LRP4, LRP5, LSS, LTA4H, LYN, MACROH2A2, MAN2A2, MBD3, MDM2, MGARP, MXD1, MYF6, MYO3B, NCBP3, NEBL, NEFM, NEK6, NELL1, NFE2L3, NOS1, NRCAM, NRIP1, OPA1, OVOL2, PABPC1L, PDGFRA, PKN1, PKP1, PLEKHM1, POLD2, POLR1A, POLR3H, PPARD, PPARG, PPP1R15A, PRDM4, PRDX3, PRKAG1, PRKCZ, PSMC6, PTPRS, PURA, RAB4A, RAPGEF2, RHOA, RIC8B, RPA2, RPL26, RPLP1, RPS3, RTEL1, SELENOS, SEMA3A, SETDB1, SGF29, SHC3, SIRT1, SLC1A6, SLC27A1, SLC28A1, SLC35A1, SNCA, SNRPB2, SNX20, SOCS3, SOX15, SPINK9, SPRY2, ST8SIA3, STAP1, STX3, STXBP6, SUN1, SUN2, SUPT4H1, SYT17, SYT7, TBP, TIMELESS, TLCD3B, TNFSF9, TP63, TPTE2, TRAF5, TRIM37, TRPC7, UBE3A, UHRF2, UQCRQ, VPS35, VTI1B, WAPL, WNT5B, XCL2, XRCC6, ZC3H12A, ZNF541

Column: NIHMS1554664-supplement-Sup_DataSet_4.xlsx-GO_AD_FB-Unnamed_27
Genes (179): ABCG8, ACKR3, ACSM4, AGT, AHRR, AOPEP, APOA2, APOE, APP, ARFRP1, ARHGEF5, ATP1B1, ATP1B3, BMPR2, CABIN1, CALM2, CAPG, CASR, CBL, CCKBR, CCL20, CCL21, CCR3, CD200, CD28, CD70, CDON, CDS1, CENPT, CEP41, CERS3, CHN1, CHRM1, CLN5, CNOT12, CNPY2, COL16A1, CPXM2, CREB3L3, CTDP1, CTR9, DCLK1, DCPS, DHFR, DNMT1, DNMT3L, DUOX2, EDN1, EDNRA, ELAPOR1, EPHA1, EPO, FGF5, FGF9, FGFR4, FLT3, FZD5, GAL3ST4, GPER1, GRK7, GSTP1, GTF2B, HAX1, HDAC4, HDAC5, HEXIM1, HMGB1, HOXA9, HSPA9, HSPH1, IFIT3, IFNA17, IFNA21, IL23R, ITGAM, ITGB3, ITGB5, ITGB6, JPH4, KANK1, KCNAB2, KDM3B, KIF1C, KIF26A, KPNA2, LIN7C, LPO, MACROH2A1, MAP2K4, MAP2K5, MAPK1, MAPK8IP1, MGST2, MIF, MOV10L1, MT3, MYF5, MYH7B, MYL6, MYOCD, N4BP1, NDEL1, NDST1, NEFH, NETO2, NHERF2, NME1, NPC1, NPM2, NR1H3, NR1H4, NR2E1, NUCB2, NUP133, OSR1, PARK7, PHACTR3, PIAS2, PLCG2, PLXNC1, PPARD, PRKAR2A, PUS7, QRSL1, RANBP2, RAP1A, RASGEF1B, RNF125, RNF8, ROCK1, RPA3, RPL3L, S1PR1, SAMSN1, SATB2, SCARB1, SDC4, SEC23A, SELENOI, SEPTIN12, SETD2, SIRT2, SLA2, SLC1A5, SLC27A4, SLC29A4, SLC35A1, SLCO1B1, SMARCB1, SMC3, SNRPN, SNX31, SOCS5, SOD1, SOS2, SPINK13, SPTBN2, SQSTM1, SRF, ST3GAL4, STXBP6, TAF6, TDG, THRAP3, TIMM17A, TMOD3, TNFRSF9, TSPAN2, TUBB4A, UBE4B, USP46, VAX1, VPS26A, VPS4B, VTN, WNT5A, XRCC6, YWHAE, ZNF638

Column: NIHMS1554664-supplement-Sup_DataSet_4.xlsx-GO_AD_FB-Unnamed_28
Genes (173): ACAT1, ACSM6, ADD1, ADNP, ANAPC5, APCS, APP, ARPC1B, ARSA, AXIN1, BBS4, BCL3, BMP4, BMPR2, C1QBP, CAD, CAPN3, CBLC, CCDC6, CCL20, CCR4, CD14, CD27, CDC42, CDKN2B, CEACAM1, CEBPB, CLASP2, CLVS1, CNGB1, CNOT1, CR2, CRIPTO, CRTAC1, CTCF, CTNNA1, CXCL13, DBF4B, DLG5, DLGAP5, DNAJB1, DNPEP, DTX1, DUSP6, DYDC2, EED, ENDOU, EYA4, F2RL1, FBXW7, FGF7, FOLH1, FOXC1, FSCN1, GALNT18, GANC, GDF15, GGTLC1, GHR, GINS1, GPSM2, GPX4, GSTO2, HAND2, HDAC4, HDAC9, HEY2, HIPK2, HIRA, HMGA2, HMGB1, HSPD1, ID1, IFNA4, IFNA6, IL10, IL1R2, ISL1, ITGA10, ITGAE, ITGAV, ITGB1, ITGB3, KIF5B, LARS1, LDLRAP1, LNPK, LRP2, LRP4, LSM4, MAPK9, MAVS, MBD2, MVD, MYH7, MYL2, MYOG, NAV3, NCAPD3, NCEH1, NDUFAF1, NEIL1, NME2, NRG1, NSMCE2, NUP62, OSBPL3, OSGEP, OSR1, PBLD, PIAS1, PIK3IP1, PIK3R3, PLCB1, PODXL2, POLR1G, POU1F1, PPP2R5B, PRDX1, PRKD2, PRKDC, PRKN, PTEN, PTPN6, RAB29, RAD51, RAD51C, RALB, RAP1A, RASEF, RBBP5, RHOA, RIOK3, ROPN1B, RPL13A, RUVBL2, SAMD8, SART3, SEC23B, SERPINC1, SETDB1, SEZ6L2, SLC1A1, SLC29A4, SLC50A1, SLCO2B1, SNAPIN, SNX21, SOCS1, SPINK8, SPRED2, STX6, SUMO1, SUPT6H, TERB1, TLE4, TLL2, TNFSF14, TP53, TP53INP1, TRARG1, TRAT1, UBA5, UBE2I, UFSP2, VPS33A, VPS35L, VWF, WNT5A, WNT9B, XBP1, XYLT1, YBX3

Column: NIHMS1554664-supplement-Sup_DataSet_4.xlsx-GO_AD_FB-Unnamed_29
Genes (161): ABCC2, ABL1, ACACB, ACE, ACSF3, ACSL1, ACSM2B, ADAM10, ADGRG6, APBB3, APOBEC1, APOE, ARHGAP35, B3GAT2, B4GALT3, BAX, BAZ2A, BCAR1, BCL10, BTBD1, CAMK2D, CARS2, CCAR1, CCR10, CCT5, CD46, CDC42, CDK5R1, CEND1, CENPM, CENPT, CEP83, CHMP4B, CHRM5, CNOT2, CROCC, CSK, CSPG5, CXCR5, DDX17, DNAJC3, EDF1, EGLN1, EME1, EPHB2, ERCC2, ERO1B, FASN, FGF2, FGF7, FOXC2, FUS, GAR1, GBP3, GDF7, GNAT1, GNGT2, GPER1, GPX2, HAND1, HES1, HMGA2, HOMER1, HSPA2, HSPA5, HSPA8, IDE, IFNA5, IFNA8, IL1B, IPPK, IRAK3, ITGAM, ITGB7, JAK2, KHDRBS2, LDLRAP1, LILRB4, LRRC4C, MAD2L2, MAP2, MAP4K4, MEF2A, MINDY2, MTMR12, NBN, NEUROG3, NRP1, OIP5, OVGP1, PDGFB, PGR, PHF19, PHF21A, PHOSPHO1, PIBF1, PIK3R2, PIK3R3, PITX2, PLA2G10, POLQ, POLR1B, POU2F1, PPARG, PRKDC, PRKN, PRPF4, PTGS2, RAB11B, RAB6A, RAB8B, RAE1, RAET1E, RAPGEF2, RASSF1, RNF112, RPA1, RPL32, RTCB, RTF1, SACK1A, SENP2, SERPINE2, SIRPB1, SLC1A2, SLC25A32, SLC33A1, SLC9A1, SLCO1C1, SNX18, SORL1, SOX30, SREBF1, STUB1, STX3, SUMO1, SYBU, SYK, TAOK2, TFRC, TGFBI, TNFAIP3, TP53, TRAP1, TRIP6, TUBD1, TUBGCP3, TWSG1, UBE2C, UQCRC2, USP5, VANGL2, VDAC1, VPS37B, WDR48, WNT4, WNT8A, YBX1, YWHAE, YY1, ZPR1

Column: NIHMS1554664-supplement-Sup_DataSet_4.xlsx-GO_AD_FB-Unnamed_30
Genes (161): ABL1, ACD, ACIN1, ACSM5, ACTR2, ADAMTS13, AKAP9, AKR1B1, ANTXR1, AP2M1, AP3B2, ARPC3, ASF1A, ASF1B, B2M, BFAR, BIN1, C3, CASP8, CATSPERG, CCL22, CCND1, CCR1, CD58, CERS2, CHAD, CLTA, CLU, CNOT6, CRK, CRMP1, CSTA, CUL9, DERL2, DLL1, DLX2, DSG2, EGR1, EIF4G2, EP300, EPRS1, FAM20C, FAM76B, FBXL2, FCGR2B, FECH, FGF17, FGFR4, FOXJ1, GBP1, GGA2, GNL3, GORASP1, GPC1, GRB10, GSTP1, GTSE1, H2AZ1, HAND2, HBA2, HEY2, HSD17B6, IDE, IFNA16, IPPK, IQGAP1, ITGA6, ITGAX, ITGB1, ITPKB, KANSL1, KCNA5, KIF26B, KIF2A, KLF10, LMCD1, LRP6, LYL1, MAPK3, MAPT, MCOLN1, MED17, MED31, MUL1, NCOA1, NDUFA10, NFYC, NOTUM, NUMB, OAT, OSBPL8, PCNA, PCSK4, PGPEP1, PIAS4, PPARG, PPID, PPP2R2D, PRKCI, PRLR, PTGS1, PYCARD, QKI, RAB8A, RELB, RET, RFC5, RGS2, RIF1, RNF4, RPL31, RPL37, RPS3, RPTOR, S1PR1, SCARA3, SCRIB, SENP6, SETD1B, SHC3, SIKE1, SLC17A5, SLC24A1, SLC27A2, SLC29A2, SLC33A1, SLC38A1, SLC4A10, SLF2, SP100, SPARC, SPEF1, SREBF2, SRF, ST6GALNAC6, STOM, STRN4, SUPV3L1, SYS1, TEN1, TERT, TFAP2C, TGS1, THRA, TIMM29, TMEM38A, TMEM63A, TNFRSF18, TPM1, TRAF2, TRIOBP, TRMU, TUBGCP6, UBE2K, UCHL1, USF1, USP8, VAV3, VPS26B, WNT5A, WNT6

Column: NIHMS1554664-supplement-Sup_DataSet_4.xlsx-GO_AD_FB-Unnamed_31
Genes (155): AARS1, ACSM2A, ACTN1, ADRA2A, ALKBH1, ANKRD17, AP1G1, AP3B2, AP3S2, APOA2, APP, ARRB2, ARSA, ATP13A2, AXL, B4GALT1, CAMK2A, CASR, CCDC91, CCT4, CD55, CD80, CDC5L, CDX2, CFL1, CHD1, CHD8, CHMP2A, CNTNAP1, CTNNB1, CTSH, CX3CR1, CXADR, DNAJC13, DPYSL3, DROSHA, DSG2, EDN1, EGR1, ERAP1, ERBIN, ESCO2, ESR1, EYA1, EYA2, FANCA, FANCD2, GBF1, GBP1, GGT7, GMNN, GRWD1, H3-3A, HACD3, HAVCR2, HBA1, HIKESHI, HIPK2, HMGA2, HOXA5, HSPA6, HSPA9, HSPB1, ICAM1, IFNK, IL1B, IMMT, INAVA, ISCU, ITGB1, JADE1, JAG2, KAT2A, KATNAL1, KCNQ1, KNTC1, LDB1, LILRB2, LIMA1, LRP1, MACROH2A1, MAP3K13, ME1, MECOM, MERTK, MOGS, MRNIP, MYOCD, NARS2, NET1, NTSR1, PAX4, PICALM, PICK1, PITX2, PLCG2, PRDM14, PRKACA, PRKCA, PRKCD, PRKCQ, PROC, PROX1, PSEN1, PTK2B, PTPRJ, PYCARD, RAB4A, RAD50, RAMP3, RAPGEF3, RBP4, RET, RFLNB, RGS14, RNF2, RNF31, ROCK1, ROCK2, RORA, RPL7L1, RSAD2, RTEL1, RTN2, SAP130, SCN2B, SDHC, SERINC1, SHISA7, SHLD2, SIRT1, SIRT2, SIX4, SKIC8, SLC16A3, SLC25A33, SLC35A4, SMARCA4, SOAT2, SPI1, SRF, TF, TGFBI, TMED2, TNNC1, TRAF3, TRIM6, TSC2, TSG101, TSHB, TXNL4B, USP4, VIPR1, YES1, ZBTB16

Column: NIHMS1554664-supplement-Sup_DataSet_4.xlsx-GO_AD_FB-Unnamed_32
Genes (154): ACOT7, ACR, ACSL5, ACTN4, ACTR3, AGPAT3, ANXA1, AP1AR, ARF4, ARHGAP35, ARHGAP45, ASB2, ATM, ATP7B, BCL6, BEND3, BMPR2, C3, CALM3, CBLB, CCT4, CEACAM1, CENPF, CIRSR, CNDP2, CNOT1, COLEC12, COPE, CR1, CRAT, CRK, CTSL, CXADR, CXCL10, CXCR4, DAG1, DBF4B, DRD4, DYSF, ECPAS, EEF1E1, ELAVL1, ELL3, EPHA7, EPS8, ERAP2, ERN1, ESR1, F2RL1, FBXW7, FCER1G, FGF18, FHOD1, FXYD4, FYB1, GALNT3, GATA4, GBX2, GINS1, GNAS, GOSR2, GPX3, GREM1, GSDMD, GTF2H1, H2AZ1, H2AZ2, HACD3, HAUS2, HDAC1, HDAC4, HHEX, HIPK3, HMG20B, IDO1, IKBKB, IL1B, IRF1, KCNAB2, KCNH1, KIAA1586, KLF6, LMO3, LTBP3, MAPK1, MAX, MEOX2, MMP2, MYH9, NEIL2, NGF, NKTR, NOP53, NRP2, NTNG1, OPRL1, OSBPL6, OXT, PAK1, PCSK9, PDPR, PIAS2, PKP2, PLCD4, POU1F1, PPA2, PPID, PRKAR2A, PRL, PRORP, PROX1, PSEN1, PTGS2, PTPN11, PVR, RAB11B, RAPH1, RETSAT, RFFL, RHOA, RNF31, ROBO2, RPL7, S100A8, SDC1, SEMG2, SESN2, SGMS2, SHB, SHISA6, SIRT1, SIRT7, SKOR2, SLC10A6, SLC25A12, SLC25A42, SLC29A2, SLC40A1, SLC6A2, SMAD4, SMARCD2, SNAP25, SNCA, SPAG5, SQSTM1, TCF3, TF, TRIM46, TSG101, TXNL4A, UBASH3B, WDR48, WNT5A, XRN1

Column: NIHMS1554664-supplement-Sup_DataSet_4.xlsx-GO_AD_FB-Unnamed_33
Genes (148): ACSM4, AHR, ANK3, AP1S1, ARID1A, ARRB2, ASF1A, BLZF1, BNIP3L, C3, CAPN3, CCDC97, CCN5, CD19, CD33, CD70, CDK5RAP1, CDS1, CEMIP, CES3, CLNK, CNTRL, COL9A3, CPM, CREB3L1, CTCF, CTNNB1, CX3CR1, CXCL11, CXXC1, CYBA, CYP2W1, DAAM2, DDOST, DLD, EFNB2, ENO1, EPB41L5, EPS8, ERBB3, ESPL1, FADD, FAF1, FANCC, FBN2, FERMT2, FGD6, GGT5, GNAS, GORASP1, GPX1, GSK3B, GTSE1, HDAC4, HSPB8, IRF3, IRF5, ITGAD, JAK2, KDM5A, KLC3, KLF2, LACRT, METTL2A, MTCL1, MTMR3, MYLK2, NDEL1, NDFIP1, NDUFC2, NOL11, NRTN, OPRD1, OPTN, PARK7, PDCD4, PDLIM5, PIK3C3, PIK3R2, PIP, PLSCR4, PMEL, POLB, POU2AF1, PPP1R12A, PRDX1, PRKCA, PRKCG, PSEN1, PSMD14, PTPRC, PTPRH, RAB12, RAB34, RAC1, RARA, RECQL4, RELA, RERE, RFTN2, RGPD4, RPA2, RPA3, RPL7A, RRP1B, RTN2, SATB2, SCD, SELENOS, SEMA3A, SHANK3, SIRT2, SLC1A4, SLC25A41, SLC35A4, SLC5A12, SMARCD1, SMG7, SMPD1, SOCS3, SOHLH1, SORBS1, SPTBN4, SPTBN5, ST3GAL5, STX6, SUMO1, SUZ12, TAF4, TARS2, TDP2, TFCP2L1, TG, THOC1, TMBIM1, TNNC2, TNNT2, TP53BP1, TPP1, TREM2, TSPAN2, TTPA, TUBGCP4, VASP, VPS53, VTN, ZNF804A, ZP2

Column: NIHMS1554664-supplement-Sup_DataSet_4.xlsx-GO_AD_FB-Unnamed_34
Genes (147): ADAM2, ADAMTS1, ADIPOQ, ANPEP, APLF, ARHGAP19, ASH1L, ATP5F1A, ATP8B1, BCL11A, BRAF, BST2, CACNG4, CCAR2, CCL25, CCR5, CD1D, CDC42EP1, CDHR3, CDK9, CFAP20, CFL1, CHIC2, CLASP1, CLIP3, CNN2, COPZ1, CORO2B, DAB2IP, DDX17, DEGS2, DKK3, DNM2, DNMT3B, DRD3, DYDC2, EPB41L2, FARS2, FGF17, GATA3, GBX2, GGA3, GGT1, GRIA1, GSTA1, HESX1, HSP90AB1, HSPA8, IDE, IFI6, IL12RB1, IL7R, INHBA, INO80, INSR, IRX1, KIF11, KIF22, LAMTOR4, LDLR, MACROH2A1, MAP1A, MAP3K13, MAPK1, MAPKAPK3, MCM4, MDM2, MEF2A, MMP13, MTA2, MUC5B, MYF6, MYLK, MYOM1, NF2, NFATC2IP, NFYC, NUCKS1, OTP, P2RX5, PAXIP1, PAXX, PDCD6IP, PHLPP1, PIK3CG, PLCG2, PMAIP1, POLD2, PPP1R8, PRDM8, PRDX6, PRKAA1, PRKCZ, PRKN, PTHLH, PTPN11, RET, RGS13, RGS2, RPL30, RRH, S100A11, SATB1, SCD, SCRN1, SDCBP, SERP1, SESN2, SFTPD, SGMS2, SHKBP1, SLC22A9, SLC25A42, SLC35C1, SNRPG, SORL1, SOS1, SPTBN1, STXBP1, SUMO1, TACR2, TDG, TECR, TGFB2, THRAP3, TLR3, TLX2, TNFAIP3, TNP1, TRAF4, TRAK2, TRIM28, TRPA1, TRPC4AP, TSPAN14, USP14, USP34, USP47, VPS26B, VPS35, VPS4B, WBP2, WNK1, XCR1, XPO1, YJU2B, ZC3H12A

Column: NIHMS1554664-supplement-Sup_DataSet_4.xlsx-GO_AD_FB-Unnamed_35
Genes (142): ACTR2, ADRM1, AJUBA, AKR1B1, ANXA2, AUTS2, BBC3, BCL11B, BCL3, BECN1, BLOC1S6, CCDC66, CCL25, CCR9, CDC42, CDK2, CEBPB, CENPA, CGAS, CHERP, CHI3L1, CLEC4M, CLIP2, CLTA, CLU, CPSF3, CSNK1D, CYP2D6, DLG5, DNAJC13, E2F8, ERCC2, ERCC6, ERRFI1, ESR1, FGF23, FGFR4, FZD6, GGT6, GPD1L, GTF2B, H3-3B, HACD3, HDAC7, HMOX1, HNRNPUL1, HPGD, IER5, IKZF1, IL12A, INPP5K, IRF5, IRX2, ITGB2, JAK2, KCTD13, KEAP1, KIF5B, KLF5, KPNB1, KRT18, LDLR, MAP2K4, MAP2K7, MAPT, MEF2C, MEN1, MSH2, MSX2, MTFMT, MYF5, MYH9, NDE1, NFASC, NFATC2, NHERF2, NNAT, NRP2, NRTN, ORMDL3, OVOL1, PARK7, PCNA, PHACTR4, PHF19, PIGR, PIP5K1B, PITX1, PPARGC1B, PPL, PRCP, PRNP, PRODH, PSMC3, PTPRU, RAG1, RAI1, RARS2, RBFOX2, RGS4, RIPK1, RNF13, RPL8, RUSC1, SAP18, SCRIB, SDHAF4, SELENOS, SERINC1, SERINC5, SETDB1, SLC16A1, SLC25A41, SLC35D3, SP100, SRI, ST6GALNAC5, STN1, STX7, SUMO4, SYT1, TAL1, TBX1, TCF15, TECR, TGOLN2, THBS1, TIGAR, TIPE3, TMOD2, TMOD3, TNPO1, TP53, TRAK2, TRIM32, TRMT6, UCHL5, UQCRC2, USF1, VTCN1, ZMAT2, ZP4

Column: NIHMS1554664-supplement-Sup_DataSet_4.xlsx-GO_AD_FB-Unnamed_36
Genes (137): ABCG8, AKAP6, AKAP8, ANGPT2, AP1G1, AP2A2, ARG1, ATP5MC3, B3GALT1, B4GALT1, BCL10, BST2, CBFB, CCSER2, CD46, CDH2, CEP192, CEP250, CHAC1, CLASP1, CMKLR1, CSF2RB, CTNNB1, CYLD, DDB1, DHDDS, DHX36, DLG1, EDN1, ELMO2, EP300, EXOC2, FCER1G, FGF3, FGFR2, FMOD, FSCN3, FTL, GBP1, GCKR, GFI1, GGA3, GGTLC2, GINS2, GMFG, GNG3, GPER1, GTF2H3, HAP1, HAUS6, HCRTR1, HIF1A, HSPA8, IL2RA, INPP5D, INTS14, ITGA11, ITGA2, ITGA5, KAT6A, LIF, LUC7L2, LVRN, MAP3K7, MAPKAPK2, MARS1, MBD2, MCAM, MEGF8, MIDEAS, MPHOSPH8, MTA1, MTAP, MTHFR, NCK2, NECTIN2, NF2, NFKB2, NOL3, NOP53, NRDE2, NRG1, NUMB, PADI2, PATZ1, PHACTR4, PHPT1, PKN2, PLEKHA1, PLS1, POP1, PPARG, PREPL, PRKAA1, PRPF19, PSEN1, PTK2B, RAD50, RAMP2, RAPH1, RASGRP1, RB1, RCL1, RNF4, RORA, RPA2, RPL26, RUVBL2, SELENOS, SGIP1, SIRT1, SIX2, SLC29A3, SLC2A11, SLC35C1, SLC3A2, SLC6A1, SLF1, SMARCD2, SPN, SPRED1, SS18, SUMO3, SYNE4, TAGLN3, TERT, TEX10, TGFB1, TGFBR3, TNPO1, TSC22D4, TSPO, USP35, USP8, UTRN, VPS35, XBP1
